Source: Rummagene, which extracts columns of genes from supplementary tables. Genes are given as human symbols even where the study used another organism, and not in the table's order.

Genes (5): ALK, ANO6, PCLO, SHC4, ZNF333
Column: nihms-75279.nxml--Quality_control_-_1
Caption: **Table 2**  Information on the SNPs with the smallest association p-values in the GWASGeneALKPCLOTMEM16FSHC4ZNF333

Paper: PMC2717726
